Gene lists read by software from the paper's tables and supplementary files (Rummagene). Names were converted to human gene symbols, whatever the organism studied; row order is not kept.

Genes (6): PPIL2 SLC2A11 RGL4 TOP3B DERL3 CDC45
Column: mv-v20-1579.nxml--Unnamed_10
Caption: frequencies, cross-species conservation [22,23], and informatic predictions of deleterious changes to the protein [24] (**Table 1**)  Prioritization of non-synonymous variants in the linkage interval found by whole-exome sequencing in transcripts that are in Ensembl release 74MICAL3|XXbac-B461K10.4CDC45PPIL2TOP3BRGL4DERL3SLC2A11

Paper: PMC4225141
